Paper: PMC9806298
Source: Rummagene, which extracts columns of genes from supplementary tables. Genes are given as human symbols even where the study used another organism, and not in the table's order.

Column: JCMM-27-101-s003.xlsx-Sheet1-Hub_genes
Caption: 17, brown (n = 65) and pink modules (n = 21) (Figure 2C–E, Table **S1**)  TableS1  Click here for additional data file
Genes (103): TPM2, GATA6, IL2RA, EZH2, CDK2, CXCL11, PI3, PKIB, CEBPA, CALR, SOCS3, CXCL10, SPI1, HCK, CALD1, NEDD4L, ZC3HAV1L, FPR3, CXCL9, CTSG, TAP2, FOS, IFIH1, MMP9, FABP6, CDX2, COLEC12, PAQR8, TFRC, CENPA, FOXM1, EMX1, TINAGL1, PEA15, FOSL1, LAPTM5, ADIPOQ, PAEP, CDC20, E2F7, CBX3, PLAU, TLR2, CXCL2, ULBP2, NCF2, E2F3, CXCL5, FOXP2, ISG15, CNN1, DEFB126, ESR1, LBP, STAT1, C8G, IL6, MYH11, THBS1, MICB, LCN12, PI15, S100A7A, XCL1, WFIKKN1, TMSB15A, NOD1, TYROBP, CBX8, HSPA2, E2F1, CHIT1, S100A11, ACTG1, A2M, PSMD3, TMSB10, ACTC1, HLA-G, MMEL1, EBF1, CBX2, S100B, CBX7, TPM1, SMTN, EGR2, CD1C, ULBP1, TAP1, ULBP3, CD1E, VCL, PDIA3, CXCL12, EGR1, MYL9, RBP7, PDIA2, S100A7, PTGDS, GATA3, DNMT1
